Paper: PMC6235737
Source: Rummagene, which extracts columns of genes from supplementary tables. Genes are given as human symbols even where the study used another organism, and not in the table's order.

Column: v1.xml-Table_4-Formulationcode
Genes (5): F2, F3, F7, F8, F9
